Paper: PMC10948755
Source: Rummagene, which extracts columns of genes from supplementary tables. Genes are given as human symbols even where the study used another organism, and not in the table's order.

Column: 41514_2024_145_MOESM8_ESM.xlsx-Sheet1-Gene
Genes (834): NRP1 ATP11C SIGLEC5 DIP2B CMTM7 TMEM100 ARAP3 NSUN6 RPAP3 CCL3 BOLA2 KPNA1 PKIB PPP1R21 NCOA2 KLF2 CASP8 NFATC2 HELZ MYO1E RTN4RL1 IK TRIM32 PYCR3 RBM39 BHLHE40 FXYD5 DGKZ RPL31 SNX2 MTUS1 SREBF2 PLD4 TNFRSF11A KAT6A RPS6KA1 SESN1 RPS14 ST6GAL1 ZBTB20 CTTNBP2NL MIF TJP1 IL10RA CCL24 GPNMB PABPN1 ARPC1B CST3 PNISR NOTCH1 C1QA SCAND1 COX6C E2F3 KDM3B C1QB ARHGAP30 LRBA FLT1 TAGAP CHD6 SLA EGLN3 LGALS3BP UPK1B GFAP TTYH2 ZW10 NAE1 SLC31A2 VEGFB RTN1 MKRN1 GRN RAPGEF6 CHST7 MFAP3 IFIT2 PTP4A3 MTF1 GET3 MBLAC2 PLAUR CRLF3 SERPINE2 SUSD3 TPD52 GNAS HLF NIPA2 TPPP PRDM2 SLC16A6 RPL41 CH25H BMF PLOD1 ING2 LYN FILIP1L TGM2 RPS20 CPD TNRC6C RNF214 AAGAB C4B HPGDS RAMP1 CHST1 PGK1 TIA1 HEXB ELL2 RAP2B FTL PPP6R3 SNN IFNGR1 SETD1B RPS5 PDLIM4 DKK2 SS18 COMMD8 FRRS1 GOLM1 GIT2 MGAT4A WASF2 C1QC PECR CAMSAP1 PRDX6 PIBF1 PWWP2A SLC7A8 PGLS AKAP13 CREG1 GPI PTCHD1 FAM53B COX6A1 FUNDC2 NAGLU AFF1 PTAFR C1orf162 RB1 SRGAP2 RNASEL MGAT1 MAF RBBP6 SPEN MPEG1 MTMR3 DOK3 PPFIBP2 ATP6V0A2 ARHGAP27 PRDX4 GTF2H2 TBCD MED21 LGMN RPL23 TENT5C TMEM106A CDC42EP3 SLC4A7 PLD1 TSPAN14 ABCC3 ADSS1 KIF21B GAS2L3 ADRB2 SEMA6D TNFRSF1B PLEKHH2 USP12 PAFAH1B1 ARID4A SCAMP5 ENPP2 DUSP7 ACTR3B SCAMP2 ARHGAP26 CD164 TM6SF1 ARHGEF40 DHCR7 UTP25 DHX32 SERINC3 IL4I1 TMEM119 CALM2 HERC1 EGR2 CCDC12 AIG1 TIMM13 GP9 KLHDC8B LYVE1 GFPT1 PRMT2IP COX6A2 LDB1 CSPP1 ATP2B1 APBB2 TMEM44 TSC22D3 RPL37 CGGBP1 TGFBR1 TMPO BEND6 PEA15 ATG16L1 EEIG2 COPS9 ANXA5 B4GALT4 C1RL KIAA1217 GGH ADRB1 EHBP1L1 UTP11 DAPP1 ARRDC4 MILR1 ATG4C TBL1X ATP6V0D2 ETV5 CMTM6 STARD9 RHOB PRKCD BCL9 POGK TIPE2 RPS24 RSRP1 CSF1R RPS17 TXNIP EPS8 CD72 DOCK8 CADM1 ENO1 ITGA9 HPS3 ADCY7 CRYBA4 TXNDC11 GLUL CLCN5 IL6R FRMD4B NTPCR MCM3 AK3 GIMAP6 PRKCA RALGPS2 ADORA3 CD52 RPL19 ZFYVE21 RPL34 ACAP2 CTSL BRAF SDC3 SON TSPAN18 JUN TRIB1 PLD3 ZFP36L2 HS6ST1 RAPGEF5 BPTF CTSA YLPM1 SRSF5 TAB2 PRKAB1 FHOD1 HEXA NDFIP1 CCDC88A RERE IRF2BP2 S1PR1 NFKBIA FGR RDX CALHM6 TLE3 RNASE4 FEZ2 TENT5A EPN2 RB1CC1 SCFD1 SF1 LGALS3 EEF2K CTSD CTSS EEF1AKMT2 CCR5 TAF1D ARHGAP4 PPP2R5E ZBTB7A BANK1 ETV3 ANKRD16 KDM6B FABP5 CDK5R1 SLC29A3 ATF3 USP24 GCNT2 TNFAIP3 DCUN1D2 RAB3IL1 SPEG LST1 MEF2A RGL1 LMO4 GUSB ITPRIPL1 IP6K1 CD83 S100A8 GNG12 GPC2 TXNDC15 GNB2 RNF138 B4GALT6 CTSB NPL EIF4EBP1 IL17RA KCND1 SH3BP5 SSH1 ZFP36L1 BIRC5 TNFSF8 NRBP1 TRNT1 SMPD2 THBS1 FAM110A TOB2 LAPTM5 ZRANB1 RREB1 ASB10 ABHD15 RPL38 USP4 RPS16 MRPL27 GPX4 OVCA2 LIFR ARHGEF10L CCL4 FAM20C FBRSL1 CD274 RPL37A CD48 IL7R TPI1 KCNJ2 SASH3 DDX5 ASPNAT FBXW7 CLK1 TUBGCP5 ARHGAP12 ZEB1 SMNDC1 GNG2 CX3CR1 ANKRD11 IL21R NCEH1 NPC2 PECAM1 PGCKA1 MTSS1 UBFD1 APLP2 RPL18A ATP6V0C SLC16A3 F11R ECSCR PADI2 MED12L GRAP CYBA SPARC CTC1 TTF1 SLC2A5 MDM4 GLIPR1 PTGS1 ADGRG1 CTSH DBP SOX4 LPAR6 INPP5D ALOX5AP DPP3 PKM RRAS MARCKS NSMCE1 VASP RBL1 ARRDC1 SEMA4B CD33 ABCC5 SELPLG KCNK12 GATM PLXNA4 PRIMPOL NLRC5 SLC44A1 C4A CDCA8 AMPD3 UPP2 SKIC8 TIMM9 PCNA SLCO4A1 KCTD12 MSMO1 NUMB LARP7 NOTCH2 ADAR BMP2K ITM2B CD9 GARNL3 CCDC47 STIM1 IGFBP5 H2AC25 CSF1 SLC9A9 EIF1AX DNAJC15 ABCA1 SIGLEC1 PTEN EFR3B LGALS8 FAM107B ACCS PTPRM DOCK4 SRSF4 TPST2 PLBD2 ERO1B IL1B BIN1 LMBRD2 LPCAT3 BRD2 SLC46A1 SLC1A2 LY86 C3AR1 KLF3 QKI EFNB1 AKIRIN2 IDH2 CASS4 P2RY12 SALL1 MPI SNX6 SLC23A2 LY9 MYO5A MYO1B IFIT1 VKORC1 GGT5 SBF2 TTYH3 RPL7L1 NAV2 INPP4B TSPO GNB4 SSBP3 RHOC YPEL2 P2RX4 TCF4 NFAM1 CTSZ DIDO1 RNF215 APOE IGFBP4 NAMPT CSF2RA FAU CELF1 MTX3 CLU PPP1R9A ZCCHC14 IL16 HLA-DQB1 ADAP2 C5AR2 FXYD6 CRLS1 SSH2 IVNS1ABP PAG1 COL27A1 AGPAT2 N4BP2L1 GBP7 RFTN1 TIMM10B MGLL RTCB LPCAT2 TNPO1 ANXA2 PPCDC LTC4S MRM2 TYROBP CNOT8 SCD5 NRIP1 B2M MRC1 SETD5 GNA15 CRYBB1 NDUFA1 ARHGAP22 ENTPD1 NAV3 CD74 DUSP3 GPAM CRYZ ETS1 CHSY1 NDUFV3 SLAMF9 PDLIM5 RGMB USP22 SH2D3C ENPP1 NUDCD2 CCDC97 GOLGB1 P2RX7 CD63 GOT1 CKB ZSWIM6 RPLP1 FCER1G TRMT10C ENG DPP7 GGTA1 FGD2 CEP68 ARMC5 FCHSD2 CD22 NAP1L1 SYNGR1 SNTA1 SLCO2B1 SLC11A1 ARHGAP24 TBC1D17 CST7 RPS29 GNS RPS21 CRIP1 HARS2 CRLF2 RNF19B SLC2A1 MKNK2 BAIAP2L2 HEXIM1 CIB1 STARD8 GAB1 DNAJB14 KDM6A H1-4 ELMO1 CLEC7A RNF185 DOCK10 HACD2 HNMT ADCK2 GLTP CUL3 LACTB DUSP6 RPL10A RASSF1 RGS2 EEF1B2 GRK2 SLC40A1 PXN GPR34 CHD9 RGS10 JMJD6 PTPN9 ARID3A FUCA1 TNRC6B FGL2 TMEM154 ST8SIA6 SULF2 FYCO1 OLFML3 TRAF3IP3 KLF7 KCNK13 SDCCAG8 GPR65 SLC2A6 ITGAV RBMX LRCH3 TUBA1A IER5 ADARB1 EIF2AK1 BLOC1S1 RPL32 CEBPD TREM2 SMAD7 SQOR RGS19 ATF7IP PRDX1 FSCN1 SULT1A1 HCFC1R1 BIN2 CYTH4 ARAP2 GTF2I TTR PPTC7 RPS28 TANC2 RAB7B ECHS1 MAN2B1 RMND5B ABCD2 TMCC1 MAMDC2 UBE2G2 ADCK5 ZFHX3 SH2B3 CPQ HIF1A CHST11 ICOSLG CYB561A3 LDHA FRMD4A NME2 CSTB MVB12B NR3C1 PMEPA1 PAQR7 ACACA CSAD CSMD3 RPS18 STAM PICALM S100A6 EPHX1 GALNT2 RPL30 CAPG ROGDI SOAT1 PLEKHA2 CD163 SSR4 INF2 SERPINF1 ABL1 AXL CD68 ITGB1BP1 DNAJC28 LPL DDX49 VSIR LRRC3 CYBB DPCD STAMBPL1 RNF139 PLEKHM2 PIK3R1 HFE HERC2 ACHE ITGAX AKNA ASB2 ZFP69 TLR2 P2RY13 PSAT1 TIFAB PLEK HMGCL VPS50 PDE3B LDLR TTC7A LBR SPP1 ENTR1 LGI2 OTULINL MRPL37 EPB41L2 CXCL16 MTCL2 ILDR2 CD34 RNF6 ZDHHC21 RPS27A STIM2 MEX3B APRT SLC1A3 IGF1 SCPEP1 ITGB5 STAB1 CRIM1 STIMATE GFUS LYZL4 RENBP TMEM170B ANKH SP3 IFITM3 RPS25 ST14 KIF13A SREK1IP1 HEATR5A GMIP TUBA1C TEX10 SCOC HPSE ABCA9 FTH1 RIOK2 OPHN1 BANP STING1 JMJD1C UNC93B1 MTHFS TCF7L2 RBM7 LRPAP1 RBM18 TMEM64 KLHL23
